Gene lists read by software from the paper's tables and supplementary files (Rummagene). Names were converted to human gene symbols, whatever the organism studied; row order is not kept.

Genes (58): ADAM15, ANGPT1, ANGPTL3, APP, CCL13, CCL14, CCL2, CCL4, CCL7, CCL8, CD34, COL18A1, COL4A1, COL6A3, CSF1, CX3CL1, CXCL1, CXCL10, CXCL11, CXCL12, CXCL16, EDIL3, EGF, GAS6, HBEGF, HSPG2, ICAM1, ICAM2, ICAM5, IFNG, IL15, IL1B, IL1RN, IL6, L1CAM, LAMA4, MDK, MMP1, NCAM1, NID1, PDGFB, PRL, SELPLG, SERPINE1, SPINT1, SPP1, TFPI, TGFB1, THBS2, TNC, TNF, TNFSF10, TNFSF12, TNFSF13, VCAN, VEGFA, VEGFC, XCL1
Column: mmc6.xlsx-5AF-LR_Analysis_NMF-Ligand

Genes (43): ACKR2, ACKR3, ACKR4, AXL, CAV1, CCR1, CCR2, CCR3, CCR5, CD74, CD9, CSF1R, CX3CR1, CXCR2, CXCR3, CXCR6, ERBB2, ESAM, F3, FAS, FLT4, IFNGR2, IL15RA, IL1R1, IL2RG, IL6ST, ITGA2, ITGA5, ITGAL, ITGAV, ITGB1, ITGB5, NT5E, PRLR, PTPRA, S1PR1, SELL, SELP, ST14, TNFRSF10C, TNFRSF12A, TNFRSF21, XCR1
Column: mmc6.xlsx-5AF-LR_Analysis_NMF-Receptor; mmc6.xlsx-5AF-LR_Analysis_NMF-Receptor_ID

Genes (56): AGRP, APP, BMP6, C1QA, CCL13, CCL14, CCL19, CCL2, CCL21, CCL26, CCL3, CCL4, CCL5, CCL7, CD14, CD55, CDH1, CSF1, CXCL11, CXCL12, CXCL9, DKK1, GAS6, HBEGF, HGF, ICAM2, ICAM4, ICAM5, IL16, IL18, IL1B, IL1RN, IL6, LRPAP1, MDK, MMP1, MMP7, MMP9, P4HB, PGF, PLAT, PLAU, PTN, QDPR, SEMA3F, SFTPD, SPON2, SPP1, THBS2, TIMP1, TNFSF13, TNFSF14, VCAM1, VCAN, VEGFA, VWF
Column: mmc6.xlsx-5AG-LR_Analysis_D0_Severity-Ligand

Genes (34): BMPR1B, CCR3, CCR7, CD4, CD44, CD63, CD74, CD82, CR1, CSF1R, DYSF, F3, GPR162, GRIN2C, IGF1R, IL18R1, IL18RAP, IL1R1, IL1R2, IL1RAP, ITGA4, ITGAM, ITGB2, KREMEN1, LDLR, MERTK, NRP1, S1PR1, SDC3, SELL, SIRPA, TLR2, TLR4, TNFRSF14
Column: mmc6.xlsx-5AG-LR_Analysis_D0_Severity-Receptor; mmc6.xlsx-5AG-LR_Analysis_D0_Severity-Receptor_ID

Genes (83): AGRP, APP, BGN, C1QA, CCL13, CCL14, CCL19, CCL2, CCL21, CCL25, CCL26, CCL3, CCL4, CCL5, CCL7, CD14, CD40LG, CD55, COL1A1, COL4A1, COL6A3, CRIPTO, CSF1, CXCL1, CXCL11, CXCL12, CXCL13, CXCL16, CXCL3, CXCL5, CXCL6, CXCL9, DKK1, DLK1, DLL1, EFNA1, HBEGF, HGF, HLA-E, ICAM1, ICAM2, ICAM5, IFNL1, IL15, IL16, IL17A, IL18, IL1RN, IL6, IL7, INHBC, LPL, LRPAP1, MDK, MMP1, MMP12, MMP7, MMP9, PGF, PLAT, PLAU, PODXL, PODXL2, PTN, SEMA3F, SEMA7A, SERPINE1, SFTPD, SPON2, SPP1, TFPI, TGFB1, THBS2, TIMP1, TNC, TNF, TNFSF13, TNFSF14, ULBP2, VCAM1, VCAN, VEGFA, VWF
Column: mmc6.xlsx-5AH-LR_Analysis_D3_Severity-Ligand

Genes (60): ACKR4, ACVR1B, CCR3, CCR7, CD151, CD4, CD44, CD48, CD63, CD74, CD82, CR1, CSF1R, CXCR1, CXCR6, EPHB6, F3, FPR2, IL10RB, IL15RA, IL17RA, IL18R1, IL18RAP, IL1R1, IL1R2, IL27RA, IL2RB, IL2RG, IL6R, IL7R, ITGA1, ITGA4, ITGAL, ITGAM, ITGAX, ITGB2, KCND1, KCNJ15, KLRC1, KLRD1, KLRK1, KREMEN1, LDLR, LTBR, LY96, NOTCH1, NRP1, NT5E, PLAUR, PLXNC1, SDC2, SDC3, SELL, SIRPA, SORL1, SORT1, TGFBR1, TLR1, TLR4, TNFRSF1A
Column: mmc6.xlsx-5AH-LR_Analysis_D3_Severity-Receptor; mmc6.xlsx-5AH-LR_Analysis_D3_Severity-Receptor_ID

Genes (29): CCL13, CCL14, CCL2, CCL26, CCL3, CCL4, CCL5, CCL7, COL1A1, CXCL11, CXCL9, F7, HBEGF, HGF, ICAM1, ICAM2, IL6, LPL, LRPAP1, MMP1, MMP7, PLAT, PLAU, SPON2, SPP1, TFPI, TGFB1, TNFSF13, VCAN
Column: mmc6.xlsx-5AI-LR_Analysis_D7_Severity-Ligand

Genes (6): CCR3, CD44, F3, ITGAM, LDLR, SDC2
Column: mmc6.xlsx-5AI-LR_Analysis_D7_Severity-Receptor; mmc6.xlsx-5AI-LR_Analysis_D7_Severity-Receptor_ID

Genes (106): ADAM15, AGRP, APP, BMP6, C1QA, CCL13, CCL19, CCL2, CCL3, CCL4, CCL5, CCL7, CCL8, CD14, CD40LG, CD55, CDH1, COL18A1, COL1A1, COL6A3, CSF1, CSF3, CX3CL1, CXCL1, CXCL10, CXCL11, CXCL12, CXCL13, CXCL16, CXCL3, CXCL6, CXCL9, DEFB4A, DKK1, DLL1, EBI3, EDIL3, EFNA1, EREG, FGF2, GAS6, HBEGF, HGF, HLA-E, HSPG2, ICAM1, ICAM2, ICAM4, ICAM5, IFNG, IFNL1, IL15, IL16, IL17A, IL18, IL1B, IL1RN, IL2, IL27, IL6, IL7, L1CAM, LAMA4, LPL, LRPAP1, MDK, MMP1, MMP12, MMP7, MMP9, NCAM1, NID1, P4HB, PDGFB, PGF, PLAT, PLAU, PODXL, PODXL2, PTN, QDPR, SELPLG, SEMA3F, SEMA7A, SERPINE1, SFTPA1, SFTPD, SPINT1, SPON2, SPP1, TFPI, TGFB1, TIMP1, TNC, TNF, TNFSF10, TNFSF12, TNFSF13, TNFSF14, ULBP2, VCAM1, VCAN, VEGFA, VIM, VWF, XCL1
Column: mmc6.xlsx-5AJ-BAL_Expression-Unnamed_0

Genes (6): CD177, CXCL8, HGF, MPO, PADI4, TNF
Column: mmc4.xlsx-3O-NETosis_Proteins_Olink-Olink_NPX_Comparisons_for_NETosis-related_Proteins
Caption: model 3 added these and NMF and ARDS neutrophil gene set scores (STAR Methods; **Table S3**)  Table S3. Predicting COVID-19 severity on day 0, and acuity 1 versus acuity 2 comparisons, related to Figures 3, 4, and S3

Genes (5): ARG1, CD274, IDO1, NECTIN2, SLC7A11
Column: mmc4.xlsx-3S-T_cell_supp_Genes-T_Cell_Suppressive_Gene_Expression_Comparisons

Genes (469): A1BG, ABCA13, AGFG1, AGRN, AHR, AIM2, ALAS2, ALDH1A1, ALDH1A2, ALPL, AMN1, ANXA1, APMAP, APOBEC3A, APOL6, ARG1, ARHGEF40, ARRDC3, ATP6AP2, AZU1, B3GNT5, BASP1, BATF2, BCL3, BEX1, BLZF1, BPI, BRI3, BST2, BZW1, C12orf57, C1GALT1, C3AR1, CA1, CALU, CAMP, CANX, CASP1, CASP4, CASP5, CAVIN2, CBS, CCDC85B, CCDC88B, CCN3, CCR1, CD177, CD24, CD274, CD2AP, CD36, CD55, CDC123, CDT1, CEACAM6, CEACAM8, CEBPB, CHIT1, CHMP4B, CHMP5, CHRAC1, CIC, CKAP4, CLEC11A, CLEC4D, CLINT1, CMPK2, CMTR1, CNTNAP3, CNTNAP3C, COL17A1, COMMD10, COPS2, CPSF1, CPVL, CRIP1, CRIP2, CRISP3, CRTAP, CSDE1, CTSG, CXCL16, CXCL8, CYBB, CYP1B1, CYSLTR1, CYSTM1, DAAM2, DAPP1, DDX60, DDX60L, DEFA1B, DEFA4, DHRS9, DHX58, DOT1L, DRC8, DSC2, DTX3L, DUS1L, ECHDC3, EEIG1, EFHD2, EIF2AK2, EIF3B, EIF4B, ELANE, EMB, EPSTI1, ERF, ERLIN1, ETS2, ETV7, EVI2A, EXOC3L1, F13A1, F8A1, FBL, FBXO5, FBXO6, FCGR3A, FCGR3B, FECH, FHL1, FKBP5, FOSB, FPR2, G6PD, GADD45A, GALM, GAS7, GBP1, GBP3, GBP4, GCA, GGH, GIMAP4, GK3, GNB2, GNG10, GPR183, GPR84, GRB10, GRINA, GTPBP2, GYG1, GZMB, GZMH, GZMM, H1-10, H4C3, HBD, HBS1L, HELLS, HELZ2, HERC5, HERC6, HPGD, HRAS, HS3ST3B1, HSPA13, HYAL3, IDI1, IFI16, IFI27, IFI35, IFI44, IFI44L, IFI6, IFIH1, IFIT1, IFIT2, IFIT3, IFIT5, IFITM3, IFNGR1, IL18R1, IL18RAP, IL1R1, IL1R2, IL1RAP, IL4R, INSIG1, IRAK3, IRF7, ISCA1, ISG15, ISG20, ITGB1, JUN, JUND, JUP, KCNK7, KHSRP, KIAA1958, KLF16, KLF2, KLF7, KLHDC8B, KLHL2, KPNA2, KPNB1, LAG3, LAMP3, LAP3, LGALS3BP, LGALS9, LOXL1, LPCAT3, LRG1, LRRC70, LTF, LY6E, LYZ, MAL, MAP2K6, MAP4K1, MAPK6, MAPKAPK2, MBD3, MCEMP1, METRNL, MIDN, MMP25, MMP8, MOAP1, MOB3C, MOV10, MPO, MPP1, MPZL1, MROH6, MS4A3, MT-ND6, MT2A, MX1, MX2, MYL9, MYO7B, MYOM2, MZT2A, MZT2B, NAGA, NCOA4, NECAB1, NFKB2, NIBAN1, NMD3, NMI, NOP53, NPDC1, NQO2, NRBF2, NRGN, NSMAF, NSUN7, NT5C3A, NTNG2, OAS1, OAS2, OAS3, OASL, OAT, OLAH, OLFM4, OLR1, OSBP2, OTOF, PANX2, PARP10, PARP11, PARP12, PARP14, PARP9, PCOLCE2, PFKFB2, PGK1, PGS1, PHF11, PI3, PIEZO1, PIM3, PKMYT1, PLAAT4, PLB1, PLIN2, PLIN4, PLIN5, PLSCR1, PML, PNPLA8, PNPT1, PNRC1, POLR2L, POLRMT, POR, PPBP, PPM1K, PPP1CB, PPP1R14B, PPP2CA, PPP2R3B, PRF1, PRKDC, PRR33, PRSS57, PRTN3, PSD, PTGDS, PTPRCAP, PYGL, RAB36, RABGEF1, RABL6, RAC1, RBM15, RELL1, RFX2, RGCC, RIGI, RNASEL, RNF213, RNF220, RPL13, RPL13A, RPL18, RPL21, RPL23A, RPL27A, RPL34, RPL35A, RPL36, RPL36A, RPL37A, RPL38, RPL39, RPL4, RPL5, RPLP0, RPLP1, RPLP2, RPS10, RPS12, RPS14, RPS19, RPS2, RPS21, RPS23, RPS27, RPS27A, RPS28, RPS29, RPS6KA5, RPS8, RPSA, RRM2, RSAD2, RTP4, S100A12, SAMD4A, SAMD9, SAMD9L, SAMSN1, SAP30L, SCO2, SELENBP1, SEPTIN4, SERPING1, SGK1, SH2D2A, SHISA5, SIGLEC1, SIGLEC5, SIPA1, SLC11A1, SLC15A3, SLC27A3, SLC2A4RG, SLC40A1, SLC51A, SLC8A1, SLFN5, SMPDL3A, SMTNL1, SNCA, SOCS1, SP100, SP140, SPATS2L, SPNS3, SPON2, SRM, SRP72, SSBP4, ST6GALNAC3, STAP1, STAT2, STMN3, STRADB, STUB1, SULT1B1, TAF10, TAF9, TAMALIN, TAS2R40, TASL, TBC1D14, TBX21, TCN1, TDRD7, THBD, THBS1, TIMM10, TIMM10B, TMED2, TMEM123, TMEM140, TMEM160, TMEM252, TMEM268, TMEM60, TNFAIP6, TNFSF10, TNFSF13B, TNIP1, TNKS, TOB1, TOMM40L, TOR1B, TRAFD1, TRAPPC6A, TREML1, TREX1, TRIM21, TRIM22, TRIM38, TRIM5, TRIM56, TRIM6, TRIM69, TSPAN2, TSR3, TUBA4A, TUBB1, TXNL4A, TXNRD1, UBALD2, UBE2L6, UBQLN1, UPB1, UPP1, USP18, VAMP5, VAPA, VEGFB, VPS9D1, VSIG4, WSB1, XAF1, ZBP1, ZBTB1, ZBTB11, ZCCHC2, ZDHHC20, ZNF254, ZNF28, ZNF395, ZNF496, ZNF684
Column: mmc3.xlsx-2B-NMF_Heatmap-Unnamed_0
Caption: artifacts of cell-type contamination and identified six robust neutrophil subtypes (Figures 2A and S2A; **Table S2**)  Table S2. NMF characterization, and severe versus non-severe comparisons, related to Figures 2, S2, and S3

Genes (1180): ABCB6, ABHD15, ABI3, ABRACL, ABTB3, ACAP1, ACBD6, ACD, ACER3, ACP3, ACSF2, ACSL1, ACSL3, ACSL4, ACVR1B, ADAM10, ADAM17, ADAM28, ADAM9, ADARB1, ADK, ADORA3, ADPRS, AGFG1, AGTRAP, AHNAK2, AHSP, AIM2, AKAP9, AKT1, ALAS2, ALOX15, ALOX5, ALPL, ALS2, AMACR, AMD1, AMPD2, AMPH, ANAPC1, ANAPC15, ANGPT1, ANK1, ANKMY2, ANKRD22, ANKRD46, ANKRD6, ANO10, ANXA2, ANXA3, AOC2, AOC3, AP3M1, AP3S2, APH1B, APMAP, APP, ARB2A, ARFIP1, ARG1, ARHGAP24, ARID5B, ARIH2, ARL4A, ARL4C, ARL6IP5, ARL8B, ARRB1, ASB2, ASF1B, ASPH, ASRGL1, ASXL1, ATL3, ATOSA, ATP11B, ATP13A3, ATP6V1C1, ATP7A, ATP8B3, ATP9A, ATXN1, AZI2, AZIN1, B3GNT2, B4GALT4, BACE2, BAIAP3, BANP, BATF, BAZ2B, BBIP1, BCAT1, BCL2L1, BCL6, BCOR, BMF, BMX, BNIP2, BPTF, BRI3BP, BRICD5, BST1, BTBD6, BTN3A1, BTN3A2, BTN3A3, C1GALT1C1, C1orf162, C1orf174, C2CD2L, C2orf69, C5AR2, C8orf33, C9orf72, CAB39, CABIN1, CACNA1E, CAMK1, CAMKK2, CAMSAP1, CAPN13, CARD6, CASS4, CAST, CATSPER1, CBFA2T3, CBLB, CBX7, CCDC125, CCDC146, CCDC86, CCDC9, CCR3, CCT6A, CD101, CD164, CD177, CD244, CD300LB, CD33, CD4, CD44, CD52, CD55, CD59, CD69, CD74, CD81, CD84, CD99L2, CDADC1, CDAN1, CDC42EP2, CDC42EP3, CDIP1, CDK2AP1, CDK5RAP1, CDK5RAP2, CDKN2C, CDKN3, CEBPA, CENPU, CEP104, CFD, CFLAR, CHCHD7, CHI3L1, CHLSN, CHPT1, CHST11, CHST12, CHTF18, CIAPIN1, CIDEB, CIITA, CIRBP, CKAP4, CKB, CKS2, CLCN4, CLEC4D, CLIC4, CLIP1, CLNS1A, CLU, CNDP2, CNIH4, CNNM3, CNOT7, COA1, COIL, COLGALT1, COPA, COPS6, COQ3, COQ4, CPAP, CPNE3, CPPED1, CPSF3, CR1, CREB1, CREBL2, CRELD2, CRIPT, CRISPLD2, CSF1R, CSGALNACT2, CST7, CTDSP2, CTDSPL, CTDSPL2, CTRC, CTSA, CTSD, CTSS, CUEDC1, CUL7, CUX1, CWF19L2, CXCL6, CXCL8, CYB561, CYB5R1, CYP1B1, CYP2D6, CYSLTR1, CYSLTR2, DAB2, DACH1, DAP, DAPK2, DCAF16, DCTN2, DDAH2, DDX18, DDX21, DDX24, DDX50, DDX60L, DEPDC5, DGKD, DGKG, DHCR7, DIAPH2, DIP2A, DIPK1B, DKC1, DLC1, DMTN, DNAJC13, DNAJC30, DNAJC5, DNAJC9, DNPEP, DOK2, DPEP3, DPF2, DRAM1, DRC12, DSC2, DSE, DSN1, DTX4, DUSP3, DUSP6, DYNLT2B, DYRK2, DYSF, E2F6, EBAG9, EBLN2, ECHDC3, ECHS1, EEF2K, EFEMP2, EFHC1, EI24, EIF2B5, EIF3B, EIF4A1, EIF4E3, EIF4EBP1, EIF4G3, EIF5B, ELAPOR1, ELL2, ELMO2, ELP2, EMB, EMILIN2, ENKD1, ENO1, ENTPD6, EP400, EPB42, ERAP1, ERAP2, ERCC1, ERLIN1, ERV3-1, ESYT1, ESYT2, ETS2, EVL, EXOC6, EXOSC10, EXOSC4, EXOSC8, EXOSC9, EXT1, EZH1, F5, FAAH, FAM111A, FAM117B, FAM131A, FAM162A, FAM174A, FAM20A, FAM228B, FANCD2, FARP2, FAXDC2, FBP1, FBRSL1, FBXO25, FBXO34, FBXO6, FBXO9, FBXW2, FCER1A, FCF1, FCGR1A, FDXACB1, FERMT3, FGFR1OP2, FGL2, FHIP1B, FHIP2A, FKBP5, FKBP9, FLOT1, FLT3LG, FLVCR1, FLVCR2, FMR1, FN3KRP, FNDC3A, FOLR3, FOSL2, FOXN3, FRA10AC1, FRY, FUCA1, FUNDC1, GAB1, GADD45A, GALNT14, GALNT2, GALNT3, GALNT4, GALNT6, GAPDH, GAR1, GAS7, GATA1, GBA1, GBE1, GCH1, GCLM, GFI1B, GFUS, GGA2, GGH, GGT5, GKAP1, GLDN, GLIPR1, GNG2, GNG7, GNS, GOLGA7, GON4L, GPATCH1, GPR155, GPR162, GPR183, GPR84, GPRIN1, GPX3, GRAMD1C, GRB10, GRINA, GRK5, GSAP, GSE1, GSR, GSTM1, GSTO1, GTPBP8, GYG1, H2AC11, H2AC8, H2AZ2, H2BC12, HAX1, HBD, HBG1, HBG2, HBM, HDAC4, HEATR1, HELB, HES1, HGF, HILPDA, HIP1R, HK3, HLA-DMA, HLA-DMB, HLA-DPA1, HLA-DPB1, HLA-DQA1, HLA-DQB1, HLA-DRA, HLA-DRB1, HLTF, HMGB2, HMOX2, HNRNPA0, HNRNPC, HNRNPR, HOMER3, HP, HP1BP3, HPGD, HPSE, HS3ST3B1, HSD3B7, HSH2D, HSP90B1, HTATSF1, HVCN1, HYCC2, IDH1, IDH2, IDNK, IDO1, IDS, IGF2BP3, IGFBP7, IKZF2, IL11RA, IL12RB1, IL17RA, IL18BP, IL18R1, IL1R1, IL1R2, IL4R, IL5RA, ILF3, ILRUN, INHBB, INO80C, INSL3, IPCEF1, IPO11, IQGAP2, IRAK2, IRAK3, ITFG2, ITGA2B, ITGA4, ITGA7, ITGAM, ITGB3, ITGB7, ITIH4, ITM2A, IVNS1ABP, JADE2, JAG1, JAK2, JAZF1, JMJD7-PLA2G4B, KCNE1, KCNH2, KCNK6, KDM2B, KIF1B, KIF22, KIZ, KLF9, KLHDC7B, KLHL2, KLHL22, KLHL3, KLHL42, KRABD4, KREMEN1, LAIR1, LAMP3, LARP1, LASP1NB, LCN2, LCORL, LDHA, LDLR, LEPROTL1, LFNG, LGALS1, LGALS12, LGALS3, LGALS8, LHX4, LILRA1, LILRA5, LIMK1, LIPT1, LMF2, LNPEP, LONP2, LONRF3, LOXL1, LPIN1, LRG1, LRPAP1, LRRC46, LSM4, LSMEM1, LTAP1, LTB4R, LUC7L3, LYPLA1, LYRM9, LYSMD2, MACF1, MACIR, MACROH2A1, MAML2, MAOA, MAP1LC3A, MAP2K6, MAP3K13, MAP3K14, MAP4K1, MAP4K2, MAP7, MAPK14, MAPK6, MAPK8, MAPKAPK3, MARCKSL1, MAST4, MATR3, MCCC1, MCEMP1, MCM5, MCM6, MCM7, MCMBP, MCPH1, MCTP1, MCTP2, MEAF6, MED25, MED6, MEF2A, MEF2C, MEGF6, METTL9, MFF, MFNG, MFSD12, MGST1, MIB2, MICALL1, MIS18A, MIS18BP1, MKNK1, MLEC, MMP8, MMP9, MNMIP1, MORF4L2, MOSPD2, MPEG1, MPND, MPP7, MPRIP, MPZL3, MREG, MRFAP1L1, MROH6, MRPL43, MRPL54, MRPL57, MS4A4A, MS4A6A, MSI2, MSL3, MSMO1, MT1F, MTDH, MTF1, MTFR1L, MTHFD2, MTPAP, MTRFR, MTRR, MTURN, MUC1, MUSTN1, MXD4, MXRA7, MYBPC3, MYBPH, MYH11, MYH3, MYL12A, MYL6B, MYL9, MYO10, MZF1, MZT2A, NAA35, NAALADL1, NADK2, NAIP, NAP1L1, NARS1, NCAPH2, NCKAP1L, NCOA7, NCOR2, NDC80, NDE1, NDST2, NDUFV1, NECAB1, NELFCD, NETO2, NF2, NFATC1, NFATC2, NFATC2IP, NFATC3, NFIC, NFKBIA, NGDN, NHS, NLRC4, NLRP1, NLRP2, NMRK1, NOC4L, NOL3, NOLC1, NPRL2, NQO2, NR2F6, NSUN7, NT5DC1, NTSR1, NUB1, NUDT1, NUDT4, NUMA1, NUP160, NUP85, NUP93, NXT2, OAT, OCIAD2, OGFOD1, OGFRL1, OLAH, OMG, OPLAH, OSBPL7, P2RY10, P2RY2, P4HA1, P4HTM, PAAF1, PABPC4, PAG1, PAK1, PAQR7, PBXIP1, PCGF1, PCGF5, PCMT1, PCOLCE2, PDCD4, PDE4B, PDGFC, PDSS1, PDXDC1, PECAM1, PECR, PFKFB2, PFKFB3, PGAP3, PGD, PGP, PGS1, PHC1, PHF1, PHF20, PHF21A, PHKA2, PHKG2, PHLDA1, PHTF1, PI4KA, PIAS2, PID1, PIDD1, PIGX, PIK3CB, PIK3R3, PIK3R6, PIWIL4, PKM, PKN2, PLAC8, PLBD1, PLEKHG3, PLEKHO1, PLGRKT, PLIN5, PLP2, PLSCR1, PMAIP1, PMP22, PNKD, PNP, POC1B, POGLUT1, POLB, POLR1C, POLR2I, POLR3B, POMGNT2, POMZP3, POR, PPA2, PPCDC, PPHLN1, PPIA, PPIH, PPM1M, PPM1N, PPP1R12B, PPP1R3D, PPP2R1B, PPP4R2, PPTC7, PRDX6, PRKAB2, PRKACB, PRKAG2, PRKAR2A, PRKCE, PRKD2, PRKRA, PRKX, PRMT2IP, PROSER1, PRPF6, PRR5L, PRSS33, PRXL2B, PSME2, PSME3, PSMG4, PSPC1, PSTPIP2, PTCD3, PTGDR2, PTGER2, PTGER4, PTGS2, PTMA, PTPRS, PUF60, PXK, PXYLP1, PYROXD2, QSOX1, RAB10, RAB13, RAB20, RAB27A, RAB32, RAB37, RAB4A, RAB8A, RAB8B, RABGAP1L, RABGEF1, RABL2B, RABL6, RAD23B, RALGAPA2, RANBP9, RAP2B, RAPGEF2, RASA2, RASGEF1A, RASSF1, RASSF7, RBM14, RBM25, RBM26, RBM34, RBM8A, RBMS1, RCHY1, RCL1, REPIN1, RFFL, RFTN1, RFX5, RGL3, RGS1, RHOBTB3, RHOF, RIF1, RING1, RINT1, RIOK3, RIT1, RNASEH1, RNASEH2B, RNF10, RNF114, RNF141, RNF144B, RNF175, RNMT, ROBO3, ROGDI, ROPN1L, RP2, RPA1, RPAIN, RPAP3, RPGRIP1, RPH3A, RPL10, RPL31, RPRD1A, RPS6KA2, RPS6KA3, RPS6KA5, RSAD1, RSBN1, RSPH9, RSU1, RTN1, RUFY3, RUNDC1, RUNX2, RUNX3, S100Z, SAMSN1, SAP30, SAR1B, SASH1, SCAP, SDC2, SDF2L1, SDHAF1, SDHC, SEC14L1, SEC24A, SEC62, SEL1L3, SELENBP1, SERINC2, SERPINB1, SERPINB8, SESTD1, SET, SETD7, SETX, SFI1, SGK1, SGMS2, SGSH, SGTB, SH2B3, SH3BP5, SH3GLB1, SHOC1, SIGLEC8, SIK3, SIPA1L1, SIPA1L2, SIRT2, SIRT5, SIVA1, SLC11A1, SLC15A2, SLC16A14, SLC22A4, SLC22A5, SLC24A4, SLC25A14, SLC25A36, SLC25A40, SLC25A45, SLC26A11, SLC26A6, SLC26A8, SLC29A1, SLC2A1, SLC2A14, SLC2A3, SLC30A1, SLC30A6, SLC36A4, SLC37A3, SLC38A2, SLC39A8, SLC44A1, SLC45A4, SLC47A1, SLC48A1, SLC49A4, SLC4A1, SLC51A, SLC66A3, SLC7A6, SLC7A6OS, SLC9A8, SLC9D1, SMAD1, SMAD3, SMAD7, SMARCA4, SMARCC2, SMARCD3, SMC4, SMIM14, SMIM5, SMOX, SMPD3, SMPD4, SMPDL3A, SMS, SMYD2, SNAPC5, SNRNP200, SNRNP25, SNX3, SORD, SORT1, SP140, SPAG9, SPATC1, SPECC1, SPIDR, SPINT1, SPNS3, SPPL2A, SPTB, SPTLC2, SPTSSA, SRGAP2, SRGAP2C, SRP68, SRP72, SRPK1, SRRT, SRSF7, SSBP2, SSBP3, SSH1, SSR1, SSU72, ST6GALNAC3, ST7L, STK4, STOM, STRAP, STX17, STX1A, SULT1B1, SUMF1, SYN2, SYNE2, SYT11, TACC1, TAF4, TAF5, TAL1, TAPBPL, TARDBP, TATDN3, TBC1D4, TBC1D8, TCTN1, TDRD9, TERF2, TES, TFAM, TGFBR1, TGIF2, TGM3, THBS1, THBS3, TIFA, TIGD3, TIMM23, TIPE1, TKTL1, TLK1, TLR5, TLR7, TMCC1, TMED8, TMEM106A, TMEM119, TMEM161B, TMEM165, TMEM260, TMEM33, TMEM50B, TMEM70, TMF1, TMLHE, TMOD2, TMOD3, TMT1B, TNFAIP3, TNFRSF10B, TNFRSF9, TNNT1, TNPO1, TOLLIP, TOM1, TOMM40L, TOP2A, TOPORS, TOR1AIP2, TP53BP1, TP53I3, TP53INP2, TPCN1, TPK1, TPR, TPRKB, TPST2, TRANK1, TRERF1, TREX1, TRIM11, TRIM22, TRIM56, TRMT10C, TRPM2, TRPS1, TSEN54, TSNAX, TSPAN13, TSPAN18, TSPO, TTC12, TTC3, TTC31, TTC9, TTF1, TTYH2, TUBGCP4, TYW5, UBA7, UBE2D4, UBE2F, UBE2G1, UBE2H, UBE2J1, UBE2Q2, UBQLN2, UBTD2, UFM1, UGCG, UHRF2, UNC5A, UPB1, UPP1, URI1, USB1, UTP23, UTP6, VAPA, VAT1, VNN1, VPS37C, VPS41, VPS54, VPS9D1, VSIG10, VWA5A, WBP11, WDFY3, WDR73, WDR74, WEE1, WSB1, XBP1, XYLT1, YOD1, YWHAH, YWHAQ, ZBED3, ZBTB4, ZBTB42, ZC3H12A, ZDHHC19, ZDHHC20, ZDHHC3, ZEB2, ZFP36L2, ZHX2, ZKSCAN8, ZMYND11, ZNF117, ZNF134, ZNF136, ZNF211, ZNF225, ZNF226, ZNF250, ZNF26, ZNF263, ZNF266, ZNF274, ZNF275, ZNF3, ZNF317, ZNF324, ZNF329, ZNF333, ZNF33A, ZNF33B, ZNF346, ZNF395, ZNF419, ZNF438, ZNF439, ZNF468, ZNF469, ZNF473, ZNF518B, ZNF544, ZNF551, ZNF585A, ZNF608, ZNF609, ZNF638, ZNF652, ZNF664, ZNF75A, ZNF766, ZNF79, ZNF83, ZNF830, ZNF831, ZNF875, ZNHIT3, ZNRD2, ZSCAN16, ZSCAN18, ZSCAN29
Column: mmc3.xlsx-2AA-ARDS_LFC-Symbol

Paper: PMC9510054 (part 4 of 4)
